Paper: PMC3472294
Source: Rummagene, which extracts columns of genes from supplementary tables. Genes are given as human symbols even where the study used another organism, and not in the table's order.

Column: 1471-2164-13-348-S1.xls-Table_S1-Unnamed_1; 1471-2164-13-348-S7.xls-Table_S3-Unnamed_1
Caption: The study design is in Figure **1**  Additional file 1 List of 179 genes selected in more than three platforms. “Down” refers to decreased expression observed in radiosensitive cells relative to radioresistant cells, determined as the slope of the correlation coefficient. False discovery rate was calculated from SAM analysis  Click here for file
Genes (179): ZNRF1, VAMP3, CTTN, SEC11A, BTK, CNTRL, LAPTM4A, RALB, AIF1, U2AF1, SMARCC1, LSP1, FLI1, FKBP9, MTF2, ARHGAP25, TEAD1, LAPTM4B, ALOX5AP, MRPS31, BAZ1A, SMYD3, SERHL2, LRP11, PTPN7, HCLS1, SQSTM1, ANXA5, LCP1, MED1, PRKCB, MYB, PKM, BEX3, SAT2, LST1, EMP2, ORC1, DYNC1LI2, PTPRC, FMNL1, PTMS, USPL1, GNA15, IRAG2, PPA1, CBR1, RFXAP, ARHGEF6, CCND1, SLA, EIF4EBP2, DDX39A, N4BP2L1, MED4, MYCN, PDE8A, NCLN, EEF1A2, CD63, PRPF38A, KIF21B, SPN, DIAPH1, NCKAP1L, CD52, PRKCQ, CDC25A, OSBPL1A, SASH3, SCARB2, CD53, PGM2, TFDP2, THOC2, RAB33A, HNRNPD, PFN2, CXCR4, TOP1, EZH2, SEPTIN6, SATB1, RCN1, PTP4A2, SPR, SLC27A5, PIR, DOCK1, CD9, KDELR2, ZNF184, NKG7, CD151, SELPLG, RAB13, PTPRCAP, S100A10, SH3BP4, AGPAT3, STK26, CCNA2, CORO1A, ANXA2, RBBP4, RAC2, CAPNS1, NFATC3, NQO1, PRKAR1A, IL1R2, GNG12, ITGAL, GMNN, SERP1, CTSL, PHLDA2, DOCK2, SRPK1, TENT5C, LBR, EVI2B, TAL1, CYFIP2, IKZF1, DENND2D, CDK6, NFIB, GNA11, ARHGDIB, PRP4K, UCHL5, RHOH, HTRA1, GPC1, DCBLD2, EIF2B5, ITGB5, EEF1E1, APP, WT1, HDLBP, SRSF1, CAPN2, SPATA20, LGALS3, PON2, PYGB, KDELR1, GART, COQ8A, ATP2A3, DAG1, ITGB1, LMNA, LUC7L2, TAX1BP3, CD3D, GPSM3, TDG, DKC1, TWF1, WAS, S100A13, LAPTM5, ZFP36L2, ANAPC4, MYO10, ACTN1, SFXN3, SERPINE2, SSBP2, PRSS23, TMT1A, CRK, EPS8, RFESD, SCRN1, IQGAP2

Column: 1471-2164-13-348-S8.xls-Table_S4-Unnamed_1
Caption: and radioresistant cells (SF2 ≥0.2) using mean-centering and a standardization method [25] (Additional file **8**)  Additional file 8 Adjusted correlation coefficient and p-value of 31 radiosensitivity signature genes to remove the effect of lymphoid origin using mean-centering and standardization method in four microarrays  Click here for file
Genes (31): CAPNS1, PTPRCAP, HTRA1, PYGB, ANXA2, RALB, TWF1, CBR1, PTPRC, IRAG2, EMP2, CXCR4, SCRN1, PKM, PTMS, WAS, RAB13, DAG1, CD63, SQSTM1, PFN2, ITGB5, CORO1A, LAPTM5, HCLS1, CCND1, ANXA5, ARHGDIB, MYB, PIR, ACTN1

Column: 1471-2164-13-348-S7.xls-Table_S3-Unnamed_4
Caption: Several studies have reported possible radiosensitivity predictive genes [4,**7**]  Additional file 7 Comparison with published radiosensitivity signatures. Previously reported genes in our gene lists are highlighted in yellow  Click here for file
Genes (42): ARPC1B, RAC2, ERCC5, ALDH1A1, THBS2, CA12, DDB2, BCL2, CDKN1A, BIRC2, GPX1, XRCC5, BIK, REL, CDC42BPA, CASP6, GPX2, CTSL, TP53, CASP8, GDF15, MAPKAPK2, JUN, ICAM2, XRCC6, LRAT, XRCC1, PLAU, CDK6, KMT2C, MYC, CCNA1, MAP3K2, ID3, CDH1, MDM2, AREG, MMP13, SOCS3, PMS1, HIF1A, MT-CO2

Column: 1471-2164-13-348-S7.xls-Table_S3-Unnamed_7
Genes (28): TNFRSF10B, CD48, HSP90B1, CTSD, ZNF22, PHLDA3, CD37, CCNB2, KIF23, TRIM22, PTPN7, MDM2, TOM1L1, CCNB1, EDNRA, LCP2, IL2RG, PLK1, BUB1, DDB2, XPC, SLA, PTPRC, RNMT, ATF3, COX7B, PLK2, SDC2

Column: 1471-2164-13-348.nxml--Symbol
Caption: To integrate the top-down and bottom-up approach, **3**  Eight genes encoding adhesion molecules in the radiosensitivity signature and related function in KEGG pathwaysCCND1ACTN1WASHCLS1RAB13PTPRCITGB5PFN2
Genes (8): WAS, PTPRC, ACTN1, RAB13, ITGB5, HCLS1, PFN2, CCND1
